Gene lists read by software from the paper's tables and supplementary files (Rummagene). Names were converted to human gene symbols, whatever the organism studied; row order is not kept.

Genes (6): NPL, KAT6A, IRF1, MRC1, NR1H2, STAC3
Column: 41467_2024_52854_MOESM1_ESM.pdf-3-MNE

Paper: PMC11438875
